Paper: PMC8181733
Gene lists read by software from the paper's tables and supplementary files (Rummagene). Names were converted to human gene symbols, whatever the organism studied; row order is not kept.

Column: fphar-12-656124.nxml--Genes_most_strongly_upregulated_by_As
Caption: in the pathogenesis, we set out to separately study genes linked to these processes (**Table 4**)  Selected genes linked to inflammation and immunoregulation in As2O3-treated RA Treg cells relative to controlGenesFoxo1Foxp3CD28PPARγCD25CTLA4RUNX3STAT5TLR8IL-10TGF-βIL-15STAT3RORcHIF1αCCR6CXCR3SOCS1IFN-γSMAD3IL-6MMP3IL-17A
Genes (15): CDKN3, CRAT, DFFB, FLCN, H4C16, HAL, METTL3, PBRM1, PSAT1, PTPN13, RIPK1, SLC45A4, SUSD4, UBR5, USP7

Column: fphar-12-656124.nxml--Inflammation_and_immunoregulation
Genes (14): CCR6, CD28, CTLA4, CXCR3, IL10, IL15, IL17A, IL6, MMP3, RUNX3, SMAD3, SOCS1, STAT3, TLR8
